Gene lists read by software from the paper's tables and supplementary files (Rummagene). Names were converted to human gene symbols, whatever the organism studied; row order is not kept.

Genes (12): BID, CCNB1, CCND1, CCNE1, CDK1, CDK2, CDK4, CDK6, FADD, GAPDH, IFI27, TCEAL1
Column: 13567_2020_790_MOESM1_ESM.docx-0-Gene_Name
Caption: T cells treated with various concentrations (0, **1**)  Additional file 1: Primer sequences for the transcription analysis of apoptosis and cell cycle

Paper: PMC7222441
